Paper: PMC4078941
Source: Rummagene, which extracts columns of genes from supplementary tables. Genes are given as human symbols even where the study used another organism, and not in the table's order.

Column: 1297-9686-46-35.nxml--Nearest_gene
Caption: In the genome-wide analysis of **2**  Haplotypes associated with DYD for SCSCDKN1BUBA6SULT1B1IGJ, DBPUB2V1, PTGISKCNG1, NFATC2CBLN4CEBPGFOXK2, CD7, NPB
Genes (14): MANSC1 TMPRSS11F NFATC2 TDRD12 RGS9BP GPRC5A GCGR KCNG1 RPTOR SLC9A8 FOXK2 DCK DOK5 ETV6

Column: 1297-9686-46-35.nxml--Nearby_immune_genes
Caption: In the genome-wide analysis of **2**  Haplotypes associated with DYD for SCSCDKN1BUBA6SULT1B1IGJ, DBPUB2V1, PTGISKCNG1, NFATC2CBLN4CEBPGFOXK2, CD7, NPB
Genes (5): CEBPG CDKN1B CARD14 TMPRSS11D NFATC2

Column: 1297-9686-46-35.nxml--Unnamed_11
Caption: In the genome-wide analysis of **2**  Haplotypes associated with DYD for SCSCDKN1BUBA6SULT1B1IGJ, DBPUB2V1, PTGISKCNG1, NFATC2CBLN4CEBPGFOXK2, CD7, NPB
Genes (5): SULT1B1 CBLN4 UBA6 CEBPG CDKN1B
